Paper: PMC7844399
Source: Rummagene, which extracts columns of genes from supplementary tables. Genes are given as human symbols even where the study used another organism, and not in the table's order.

Column: fgene-11-614195.nxml--Genes
Caption: Green PCR Master Mix kit (Invitrogen). The sequence of these primers was list in **Table 1**  Primers of hub genesGAPDHFYNKIF20APOLD1RAD54LTYMS
Genes (6): FYN, GAPDH, KIF20A, POLD1, RAD54L, TYMS
